Source: Rummagene, which extracts columns of genes from supplementary tables. Genes are given as human symbols even where the study used another organism, and not in the table's order.

Genes (14): HDAC4, HDAC1, HDAC9, HDAC10, HDAC3, HDAC11, CALCA, HDAC5, CCL2, IL6, HDAC8, HDAC7, HDAC2, HDAC6
Column: v1.xml-Table_1-Gene

Paper: PMC4443837
